Paper: PMC12671367
Source: Rummagene, which extracts columns of genes from supplementary tables. Genes are given as human symbols even where the study used another organism, and not in the table's order.

Column: mmc5.xlsx-Table_S3_snp_annotation-Unnamed_6
Genes (18): TSC2, ATP8A2, WWOX, PLCG2, AXIN1, PRKCB, PKD1, MAP3K4, GAN, PMEL, SENP1, NTHL1, PYM1, CACNG3, RBFOX1, IKZF4, CMIP, USP31

Column: mmc10.xlsx-Table_S8_up-down-Unnamed_1
Genes (1659): ANO3, GARS1, ATP1B1, CLMP, MYO5C, RHOH, SOAT1, COL15A1, GPR143, NIT2, S100A11, CCZ1, AIMP2, NDUFB3, CHMP3, ENO1, ADRM1, PLXNA4, HOXC9, POLR3B, JAK2, PSMC3, SAMD11, TCP1, NCKAP5, MAGOHB, RPL29, FREM2, DDX20, TTC1, FST, LURAP1L, FABP3, SNF8, ACTR6, GPN3, PFDN4, SYNGR3, UBE2B, LSM4, PANX2, NID1, NIT1, NHP2, SURF4, RPS14, VIPR1, CHCHD3, FAM240A, TIFA, EIF3E, FRRS1, IKBKE, MCTS1, MRPS10, GALNT6, RPS8, FKBP3, HPCAL4, GRID2IP, LAMTOR3, TIRAP, TMEM141, EIF4A2, GPR141, FXYD6, MALT1, SMIM20, FZD7, SLC9A9, SLC9A7, SLC38A10, PFKFB3, CDH23, NAA40, SCCPDH, NDUFA9, PLCL1, ZFP36L1, MYADML2, PRKG1, FGL1, FOXN1, ARHGEF3, RFK, PPIH, DOCK3, NDUFAB1, CLCN6, WDFY4, KATNA1, SERTAD4, BAG1, PSMB7, SEC13, VPS37D, SHISAL2A, AGL, PRDM11, ASB1, NAPEPLD, SCEL, NOP58, ABR, VDR, CD63, DRC3, SNAPC1, G6PC1, REX1BD, ACSL1, SESN2, ZBTB41, CXCL12, CHAMP1, ATP6V0A1, RPS17, MATN2, KCNQ5, FBLN2, RBMX, SSBP2, METAP1, IL15, ELMO1, DCUN1D5, PPP4R1, SLC38A12, ATP5PB, THBS1, EEF1D, SNRPF, CPLX2, H1-5, LAMA1, VWF, OVOL2, GNMT, CLPTM1, AFF2, DCAF13, DUS3L, MRPS31, TMC7, TYRP1, FBXO33, EIF3M, PPP2R5A, RGS7, PIK3R5, SLC25A12, NSD3, TYR, SLC7A6, FZD4, SLC1A6, RPS15A, ZNF408, SLC66A3, DPY30, PMEL, ATP6V1C2, RESF1, KIF3B, KCNK18, RSPO3, VASH1, FAM174C, SYK, PDE9A, HAPLN1, DBN1, PRELID3B, RAPGEF4, SDF4, PNLIP, TMEM258, DPH3, RAB8B, RPA3, RPS7, ETFA, NUDT16L1, OCIAD1, RPL8, NEU2, KCNK17, ESR1, TNRC6B, INPP4B, TRAM2, ABRACL, PARVA, ADCK5, SURF2, B4GALNT3, ADAMTS5, LACTB2, SGMS2, SFN, HOXB4, LVRN, MICOS10, AHDC1, FILIP1, GMNN, IGSF11, GPR132, CSF3R, SERBP1, KCTD1, FAM181B, DCN, MINAR1, NDUFB9, CHEK2, IL6R, RPS15, RAD23A, GABRG1, COPS3, SLC25A29, STXBP1, MLLT6, RPL32, DPP6, CAV1, FADS1, GNAI2, GRAMD1B, PSCA, RPS19, EIF3J, UCHL3, RPL7A, APC2, RASSF8, TCF7, KIF27, CAND1, NFIL3, ZBTB20, HOXD4, ADPRS, NSUN6, TEF, COL2A1, KCNT2, MRC1, GJC1, SLC12A9, DUSP12, KCNA4, MTERF3, LRATD1, LDHD, XPOT, CD48, PPA2, EVI2A, CASP8, MED12L, MAIP1, RPS26, TIGAR, BAALC, MBOAT2, CERCAM, SOX10, SRC, PDYN, TMEM74, NEU3, BTBD6, PSMC5, PAX1, VSTM2L, PRKD3, UQCRH, RIOX2, MRPL55, S100A10, HOOK2, GNG4, ATXN1L, HCCS, ANK1, LTV1, LONP1, NPY, RASGRP3, STAC, MBNL3, SPOUT1, TVP23B, OLA1, UBE2K, RIMBP2, CLMN, RNF145, CTSL, PLXND1, FGF14, SEC24B, MGAT4A, SHF, NEMP2, EPS15L1, OMG, CARNS1, RCC1, JAK1, RNPS1, DPP10, SOX6, HSPA2, EIF5A2, YBX3, RPLP1, DDX54, PDCD4, DGUOK, TRAF5, RNF14, CSTA, CORO7, PDLIM1, RPL27A, HAPLN3, ROBO3, VGLL3, PIP4P2, CAT, MRPS22, PKP2, UQCRC1, OST4, ZNF821, RPL30, TSNARE1, SLC45A4, ARL2BP, LOX, APOBEC2, PSMA3, GRAMD4, ENTPD2, EMB, COL18A1, DCP2, PSPH, LMF2, MIX23, MRPL23, MYL2, GALNT9, SLC25A20, PLEKHO1, CEP20, ZNF507, RPRD2, RPS27A, TMSB15A, PPP1R36, EXOSC7, RPS3, CAPN5, SLK, SLC41A1, PKM, RPS10, RPL23, DIP2C, POLR1D, SLC45A2, CLIP1, RPS29, PPIA, NPTX2, ATP5PF, GREB1L, TNRC6C, CCDC149, OR51G2, GLG1, NPAS2, ATG16L1, PAPLN, CREBRF, ATF7, PIRT, CDPF1, GJD3, PCDHGA5, CWC15, DDX27, TSPOAP1, CTSA, COA5, IQSEC1, UBA3, IL17REL, MYCBP, BUD31, ESRP2, ICOSLG, NGFR, KLHL9, PSMC1, FREM1, PIAS4, NALCN, APP, DDX18, ALDH1A1, TM9SF4, PHB2, LRP1B, MED6, NPC2, ACER2, GREM2, MRPL2, ITGA1, WBP4, RAB36, DMTN, PCDH17, UQCRFS1, RAPGEFL1, TALDO1, TUBB4B, ATP9A, EIF3B, CNKSR2, EEF1AKMT4, FBXL18, SNAI1, UQCR11, MEMO1, CDK2, ALOX5, TDG, DENND5A, TNFRSF21, MAN1A1, EMC2, PCBP2, NDUFA7, OCA2, LHFPL7, CTBP2, PPM1F, MAN1C1, GNL3, KRIT1, ATP5MG, ATP5PO, POLR2J, ZP2, LYPLAL1, BPHL, ADAP1, ZC3H10, SLC7A5, DNASE2B, IL31RA, CHD6, MRPS9, KRT13, RPL37, NMNAT2, IL17D, FARSB, CCDC169, NCBP2, GET3, MRPS25, OSTM1, ITGB3, ZC2HC1A, MYBBP1A, SNRPG, UTP6, SMARCB1, PURB, ITGA6, MEF2D, NDUFS5, PTRH2, CHST7, OPRM1, DENND1B, NPM3, APOO, SATB1, RPS6KA5, CREB3, MRPS11, FGB, ME1, RRP15, UPRT, EXOC1, EHBP1L1, EPGN, TPI1, CDC42EP3, ATOX1, ST6GALNAC3, RPLP2, MAPK12, MTRF1, ITSN2, GMFB, RADIL, ATP5MF, MRPL10, GFUS, ILF2, XCR1, RPL36, PTPN11, PSMA5, NR4A3, RPS21, RPL22, RBP5, KLHL32, SNX11, GPR157, PCDHGC3, INAVA, CPLANE1, SMS, ADCY9, POC1B, NHLRC3, BRD10, UBN1, CCT5, ATP6V0A2, PRLR, KMT2E, YTHDC2, PSMC6, SNRPC, OPTC, PDK2, FSHR, PPME1, SEMA5B, ANKRD22, SUMO1, GRK5, CCT7, LCAT, LRAT, SERPINA1, CSRNP1, NSMCE4A, STRA6, EBNA1BP2, BACH1, TRIM66, LRRC17, PITPNA, CERS4, CD9, RPL18A, CSTF2, TUBB3, TIMM13, WNT7A, PFKFB4, SPICE1, MED30, SLC35F1, MAP4K4, BNC2, ADRB1, PSMB3, CHST11, RPL23A, TMPRSS5, SNRPE, RPL12, AP1AR, MRPS15, MTG2, CNPY3, EIF2B3, CD36, PPARA, CUX1, PPP1R9A, NLGN4X, ATXN7L2, RPL35, STX3, PTGES3, ATP11A, HSPE1, TSPAN10, PSMD6, GULP1, DRG2, TNFAIP2, NCAM1, SEC14L1, MRPL34, STEAP3, MGAT4C, TFB1M, DGKD, NOP56, FBXW7, CPXM1, PSMA2, PPARD, SMKR1, TMA16, ASTN2, C1QTNF3, STMP1, MTHFD2L, FAT3, TXNDC17, CRYAB, UAP1L1, PLCE1, YEATS4, DSCAM, PTN, PTDSS1, TIMM17A, GPR137C, ANO9, SEC61G, NGEF, LCK, EIF3I, MAS1, RPS6KA3, THOC3, SLC13A5, CAMTA1, POLE3, BCAN, RMDN3, COX6A1, POLR3E, CDK17, SERPINB6, FAM167A, ZFYVE26, NRN1, THAP4, ENPP1, ALCAM, MAPK9, EGFL6, NT5C3B, CPNE7, TRPV2, CRIPT, EDN3, SLC2A9, CLN5, CAVIN4, TMSB4X, ATP5MK, EIF1AY, TGFBR1, TMX3, PPP2R2C, HMGN1, ECM2, SLC24A5, EPB41, UBE2C, MIF4GD, ISCA2, GPR156, URM1, ATP6V1G3, VMA12, CACNA1A, FAP, TRAF2, PRPF38A, CHURC1, ORMDL3, ACBD6, AKAP12, KRT8, KCNMA1, NDUFA11, BID, ZAP70, FMN2, STK10, FAM114A1, FAM135B, TKFC, STK32B, COX6C, CYP4V2, COPS5, AAAS, PTPN5, ITGA4, POU3F1, COL5A1, GIMAP8, PAIP2, VWC2L, PCDHB15, TMEM14A, STAB2, SERINC3, LRIG2, SLC8A1, COL3A1, ITGB2, LDHA, PGLS, LRCH3, AHCYL1, PECAM1, SEL1L, SLC8B1, CACYBP, UBB, SLC43A3, TMEM213, LPCAT3, MRPL18, PPP1R17, GFI1B, PDE3B, FAM78A, PPIL1, DAB2, LRRC8D, HEATR5A, CDC6, EEF1E1, GPM6B, RPL15, SLC22A5, KLHL33, MVP, TOMM7, FKBP1B, MRAP, ARPC1A, COLEC11, MRPL43, CBL, ABI1, RPS6KA2, SRSF5, REELD1, UQCRQ, CTPS1, COPG1, CD3E, PDLIM3, PDAP1, CALCA, APBB1IP, SLC17A5, RPS16, ARRDC2, NOP16, UBLCP1, FKBP4, MYOF, MRPL42, TTC39A, PPP1CA, KLHL24, DPYSL4, ICMT, BIRC5, TFRC, CDH5, CORIN, MED10, MTCH2, RBX1, RFESD, POMP, UNC13C, BAG2, RIPOR3, PFDN2, IGSF21, TRMT10A, DIRAS2, PFDN5, EHF, PTGDS, GPAT2, LGALS1, LRP8, NUP133, ZFYVE16, EIF2B2, NAA20, KLK8, LNPEP, PGAM1, MIF, ZFYVE1, CHRD, NIFK, EDN1, CCDC80, DCTD, FGFBP1, GPR183, CABCOCO1, RPL9, CCNC, SPON1, OPCML, ANO10, CHTF8, PRELID1, NDOR1, CMBL, MRPL13, PA2G4, PLD4, EMC6, SEMA3A, P2RY10, RPS28, NUP37, EIF3F, CCT3, SWAP70, ZHX3, CTSC, NUDT1, RIPOR2, GNE, RPL22L1, PLCG2, UCHL5, OLFML3, OGN, CUEDC1, STEAP2, MISP, KCNK5, TYW5, TMEM132C, PAK1IP1, TMEFF1, PCDH11X, CABLES2, IRAK1BP1, HAT1, LFNG, CAMK1G, GPR87, ADAMTS7, CHMP4B, BDNF, ANKRD6, IER3IP1, RAD18, ARID3B, GPR55, BMP5, PDGFRB, NFU1, MDH1, TMC1, EAF2, COXFA4, ADAMTSL2, PSMD10, ENPEP, CISD2, GTPBP2, ASAP1, PLSCR1, MFAP5, GCHFR, CFH, ZFP36L2, ADGRA3, UTP18, TMTC4, EXOSC8, VAMP2, DOCK4, DERA, EFEMP1, CYTL1, PTPRC, NLGN2, NUBP1, MYC, NUAK2, RBL2, TFPI, TYRO3, PWWP2A, NSFL1C, CPD, HMGB2, NME7, SNX30, IQCC, RPL5, DOCK5, ZNF622, OPN4, PCDH20, CDH18, JAK3, HYPK, MGP, CYLD, SLC46A3, N4BP2L2, MCOLN1, GLI2, ABCG1, RGN, MRPL57, DDR2, NRP2, KITLG, NDUFA8, RGS9BP, DCLK3, RPS24, GATD3, LAMC1, EEIG2, PFDN1, DNAJC24, SEM1, CCDC71, IQGAP2, BMP7, HRAS, DUS2, TRIT1, MARCHF5, EIF2B1, LMOD3, CREG1, CBX7, TXNDC9, IQCE, ABCE1, SLC16A7, SBSPON, LEMD2, MED11, CTSD, UHRF2, TRIR, RNLS, CDC20, HEATR3, CGNL1, DNAJC15, CLDN8, GNAT2, MYO18B, PFKP, NALF1, ITPR2, TMEM71, SKIC8, CCT8, PRKCB, CTXN2, TEKT5, NDUFB1, MICALL2, GPR65, RILPL2, CDK5RAP1, PRKAR2A, STIP1, COPS4, TMEM131L, TRIM14, FBN2, HS3ST3B1, WDR18, CPNE9, MRPL54, TRPM3, MAEA, SMAD3, ATP6V1G1, RMP64, MMRN1, MRTO4, MDH2, DYNLL1, WDR76, LASP1, TOMM20, CLCN7, ANKLE2, SREK1, KIAA1549L, PDCD6, DOHH, WASF1, SLC24A2, ERVW-1, TNMD, SAP30, KRT75, TRAP1, RPL36A, MFNG, WLS, IRX5, CPXM2, HUS1, CPQ, NCAN, MRPS12, ADA2, RAN, UTP23, ANGPTL5, ENKD1, MRPL53, GHITM, ADGRL4, NDUFV2, RPS27L, MYO10, DVL3, HDAC8, SAMM50, RSL1D1, MMRN2, WWC3, KALRN, NOL4L, IRF6, NDUFS6, PRAG1, MYOC, C1QTNF1, CNRIP1, CHAD, SLC30A9, CACNA2D2, ATP6V1E1, COBLL1, RPL6, PDIA5, ARSJ, INPP5A, FKBP15, VAT1L, FARP2, GRTP1, COX7A2, ASIC4, RPL10A, GALNT1, LPL, BCCIP, PPIE, PTBP3, RPL37A, PRICKLE1, KCNAB1, ZUP1, RPL39, BMP2, TOMM6, COA8, AK3, PLAC9, LRRC8C, FAU, SPEN, TMEM116, PACSIN2, TUBA1C, LPP, PSMB2, MECOM, C1QTNF7, C4BPA, COPE, INO80E, RPL38, COL20A1, DOCK2, PCYOX1L, TRPM5, SGSM1, CA2, OR51E2, RUVBL1, ITPA, ADAM33, RPL21, ALKBH8, OTULINL, USF3, HRH1, CARD11, MRPL3, CPSF3, CYCS, AGPAT5, CACNA1G, DSG2, SET, RECK, SPINK6, GLT1D1, PM20D1, DPH5, MROH2B, F3, ADRB2, GPI, ARHGAP18, UQCRB, CA6, SCPEP1, BACE2, TRMT9B, PPEF1, CCNI, GNB4, HACL1, DENR, RASSF2, MRPS18C, ATP5PD, MGAT3, DGKB, RPL4, ELOC, PSMG4, TPP1, SERPINF2, LRRC39, CCNDBP1, IP6K3, CCT6A, DTNBP1, BTBD19, NDUFB7, RPL31, CIAO2A, CD55, TRIM27, RPS27, LDHB, ORMDL2, SMIM11, SLC44A3, TBX4, VWDE, NIPAL2, TIMM9, FERMT2, CDK2AP1, PMVK, TRIM39, RPS2, SLC24A4, IGLL5, TMEM154, BCAS2, MRPL32, STAB1, IGFBP1, SBF2, IFNAR1, CPT1A, CD163, LEF1, MR1, CDH11, PCYOX1, CABP7, RASGRF2, ALDH1L2, NDUFB5, LRRC42, KCTD16, COLEC12, IGLL1, SRP14, POLR3F, NDUFA13, PSMA4, LAPTM5, RALB, TPMT, MRPL20, MOCS1, TNFRSF6B, TMEM69, KLHL22, STOX2, FNIP1, HAO1, ZNF831, S1PR3, EVX1, DCX, SLBP, GRK3, DCK, IL17RA, PDLIM4, ELAPOR2, ADAMTS13, DACH2, ANGPT2, CCPG1, PPAN, CCDC170, TMEM203, EED, FCHO2, TMEM126A, AMZ1, LANCL1, HEPH, PPP1R3C, NPTX1, VWC2, INPP5D, ADRA2A, CX3CR1, TMEM140, TIMD4, PSMD14, TRMT44, ANKRD52, RPL35A, PLCH1, DOK5, LRATD2, PNISR, A4GALT, DOCK9, SDHAF2, BTBD9, ROMO1, GAS2L3, SCN1A, RPL7L1, MICAL3, PSMA7, CRYBG2, GPR83, MYO1A, EIF2S2, ISL2, RWDD1, SERF2, PLAAT1, HS3ST4, MIA3, GLRX3, MPZL2, CHD1, CINP, NBEA, CUZD1, DENND11, P2RY13, ATRNL1, OLFM3, TENM2, SACK1H, GPR155, PTAFR, CPSF4, MEOX2, FAAH, ARPP19, SNRPD1, BST1, MAPK7, WNK4, MTA3, GALNT15, ALPL, ITPRID1, DEPDC7, GPR26, ACP1, HINFP, VDAC2, REV3L, NACA, GPR42, SLC25A14, ZMYND19, SNRPB, MED9, DPCD, SKP1, TUBA1B, NCS1, SRP72, DBI, RPL7, LSM6, SFXN4, LONRF3, MATN4, ATP5MC1, RPS20, SLC6A17, TENM4, SLC71A1, SH2B3, NDUFS3, SLCO2B1, GLYCTK, EIF4A3, CD93, LLPH, HACD1, KBTBD11, PDGFB, TDRP, PAX3, GCG, DGKH, TUBA4A, C3, PSMG3, SPEF2, WWP1, PSMD12, RPL13, RNF182, SERPINB10, VWA1, TENT5C, BCAS1, STEAP1, CD244, FLI1, CCDC60, IRAG1, NFKBIZ, MRPS28, NCAM2, MYOM3, UBAP1L, PEX5L, CDH4, SERPINB5, KIF2C, MRPL47, DYNLRB1, CFP, CFLAR, RPS25, POLB, PTP4A2, SLC23A2, SERPINE2, LARS1, GMPPB, EMC3, ENTPD1, GRIK1, ATP13A4, EMC8, CFAP410, ATP6V1A, COX4I1, ADIPOR2, PLEK, CLDN5, AASDH, TXNL4A, H1-0, RRP12, TIMM10, MRPL30, HIKESHI, TMEFF2, GPATCH4, KCNK13, NDUFA1, MEIOC, RPL11, TRAPPC2L, F10, RPL3, ANTKMT, ITGBL1, ATP1A1, MRPL48, MGLL, CYB5B, JTB, PRKAR2B, CCT2, SNRPB2, CDK15, GJA5, FDPS, CNTN1, GSAP, SESN3, KEL, ENKUR, PSEN2, IKZF3, PRICKLE2, RPS4X, MEGF6, TBC1D9B, GLIPR2, FGD5, DNMT3A, VAV2, CAV2, USP48, CFAP100, PHLDA2, UBE2V2, LYN, AGR2, CMSS1, MRPL58, UFM1, FGF1, POU2AF1, PSMB1, MAP2, FRMD6, SLC34A2, EMP2, DCTN5, NIBAN1, HLA-DRB1, SLC38A6, UNC5D, EXOSC1, RHAG, POLR2F, TTBK2, TACC1, GAS2, TXN2, ARPC5L, GNPTAB, EEF1B2, ASPN, SH2B2, ATF4, PUF60, LSM5, ASB16, KIAA0408, CD99L2, WDR12, CPLANE2, ATP2A3, SLC12A2, SCN1B, ZNF621, SLC60A1, RABGGTB, MAML2, ADAT2, PTPRK, RAB9B, RSPO4, SH3YL1, UQCR10, CCT4, DNM1, KCNV1, CAVIN1, KHDRBS3, ABCA1, NIPBL, ZNHIT6, LSM3, SYT12, AIMP1, PIK3CD, LMBRD2, RABL3, IRF4, LRRN4, MEF2C, CDC42EP4, F13A1, MTUS2, FOSB, SLC2A11, HOPX, NHLH1, FH, FLVCR1, HTR1A, IGF2R, CD1D, LNX2, SLC2A3, GPR35, GDPD1, LRP1, ETS1, COA3, RBM22, DDIT4, GNL3L, MCM9, SNRNP200, OGFOD1, LRRC1, SELP, COX17, NOLC1, MOG, RCAN1, GFRA4, KNDC1, RPF2, RTRAF, TTL, SAXO6, SSTR5, CRABP1, NDUFV3, GAPDH, NTF3, LIFR, CR1, CYP2J2, RPL14, MICOS13, MTX2, TFAP2E, DYRK1A, IMPA2, M6PR, TMEM178B, CTSZ, SDHD, POLN, SEMA4C, TTC4, UBA52, ACKR4, MRPL40, SQSTM1, TYMS, WWOX, GRIN3B, PPTC7, GET1, CARD9, PPP1R7, TMEM79, MAK16, CLNS1A, ACP6, PSMD7, ATPAF1, SUGT1, RPH3A, MRPL12, RALGAPA1, PARK7, MMP27, CBLB, FLT3, BMF, PCCB, ROPN1L, MRPL27, AHNAK, LRRK2, POP5, G2E3, GADD45GIP1, TRAF3IP3, SLC13A4, CLDN23, NDUFA6, PERP, IMPDH2, TBC1D4, RPS12, RPL19, DRAP1, RPL26, FGL2, KIT, MMGT1, ALG2, RPL27, GPT2, TMEM39A, CPAMD8, ADAMTSL1, ARHGEF33, GPR63, LRRC8B, ATF2, COMMD1, ZNF592, EIF2S1, RAB39B, NPL, RPL34, ATP5MC3, AURKAIP1, SAT1, MFSD2B, SPATA1, TGFBR2, NUTF2, NDUFA5, CACHD1, INPP4A, HUWE1, NIP7, CHCHD4, BUB3, TMTC1, COL4A3, TST, PSMB4, CCDC186, TUT7, SERPINA3, COL1A1, RRAD, TTYH2
